Paper: PMC10783493
Source: Rummagene, which extracts columns of genes from supplementary tables. Genes are given as human symbols even where the study used another organism, and not in the table's order.

Column: vdad165_suppl_supplementary_table.xlsx-Galaxy69-_DESeq2_result_file_on-GeneID
Caption: genes that are elevated and downregulated in synergistic and antagonistic GSCs (Figure 3A and **Supplementary Table**)  Click here for additional data file
Genes (358): HOXC10 NALF2 GRHL3 CERKL ASIC4 MCF2L PPP1R1C SLCO5A1 PIWIL2 KLLN ADM2 PPFIA2 CHRM1 MAGEA6 SORCS1 AMPH KIRREL2 ADAMTS15 EZR PLA2G2F PLAT SLIT2 RADX GARIN1B MMP13 TMEM215 CLEC2B FOXO6 TIMP3 PRTG CHD5 NAP1L3 SEMA3A KANK4 DLX1 KHDRBS3 CYP4X1 FAM135B HEY2 COL21A1 PLEKHG4 CYTL1 CDH8 FGF13 RGN ADAMTSL1 BICDL1 H1-1 STAC DGKG MNS1 BEND7 RBPMS2 GPAT3 HOXA4 PLXDC1 CSPG4 SMPDL3A MFAP4 MYL9 CASZ1 FGF9 MYOT FAM133A MAP2K6 GLB1L2 CORO2A ALDOC CNKSR2 VLDLR FAM180A TMEFF2 IGFL4 RASSF10 PTPRH TLR5 CLEC18B STC1 AXL PAK5 PCSK1 CCBE1 RASL12 NKX2-5 C1QL4 PLEK ALPK2 HOXC13 RHOD PCDHGA12 SDC4 SLIT1 SPINT1 SLC38A3 MET LIPH ADGRL2 PHF24 PDP1 CLMN OR7D2 ANK1 NECTIN3 SLC16A14 LSP1 TRIQK CAV1 SYT1 WNT9A CACNA1G S1PR5 STRA6 APOD MYO7A SQOR KRT8 DMGDH UNC5B RGR GIPR KCNB1 FREM1 COL16A1 TMPRSS11A REEP1 ENTREP2 SYNE3 TMEM200B MPPED2 LRRC17 SCG2 TNFAIP6 CPVL ELMOD1 DOK6 PTPN5 DNAH9 HOXC4 NIBAN2 ABCC3 ZIC2 PCOLCE JPH2 RBM24 TSPAN11 FBLN5 COL11A1 EFHD1 SLC38A5 BEX5 NRG3 COL12A1 RNF135 CACNA2D2 AFAP1L1 CAVIN2 SLC39A4 HAPLN1 DDX3Y SYNE1 KCNMB1 ALDH1A1 FAM90A20 TAFA5 PPP1R1B HTR1D DGKE ZC3H11B UNC13B STMN4 VSTM2L SYTL5 DTX4 ADAMTS16 MPP7 GCNT1 TNNT1 THSD1 ANKRD45 CCND2 PCDH15 UTY LYPD6B MT1F GDA GPR158 MDFI ASPHD1 HEY1 GAD2 LPAR4 IGSF22 ITGA9 GAP43 TMC1 AWAT1 TGM2 COL23A1 STAT6 LONRF2 SP6 SELENOM NFASC CREG2 ACVR1C SATB1 AFF3 DNM3 TMPRSS11D KIF26B ITK CTSZ CAMKK1 PAPPA SPON1 ERBB4 AKR1B10 CALB1 SLC6A9 SNTB1 GOLGA7B IL1RAPL1 RAPGEF5 KDM5D NRXN3 HS6ST3 RIMS2 G0S2 ACAN TPD52L1 HOXC9 GALNT5 PCDH19 MAGEA12 ALDH3A1 RAP1GAP2 PLA2R1 CTF1 TLR1 PDE2A GALR1 NELL2 RBP1 HOXA7 GALNT13 TRPM8 HS3ST5 ERC2 QPCT MYORG VWA5B1 CPM RETREG1 SCN9A SORL1 SLC6A6 ADCY1 BTBD17 GPRC5C FGF12 CADPS PIK3CD ZNF578 RFX4 EDN1 OTOR RNF182 FRMD6 FOXF1 BHMT NTRK2 LY75 POPDC3 RSPO3 LPL BHMT2 MAGEA3 C1orf115 CAV2 ABCG2 CALCRL MAN1A1 ADAM28 LAMA1 RPE65 TBX1 VSIR SACK1F CLSTN2 AP1S3 NMNAT2 PLPPR1 FMO2 SYT5 ASCL1 TMEM200A TAF1L RHBG CCDC80 FAM241A AIF1L OPN5 AKAP6 ABCA13 SERPINB1 STOM NKX3-1 LHCGR BAMBI SLC30A10 IER3 MAFB ZNF385D GSX2 TBX15 STK32A NR5A2 CABP7 PCLO MCAM IGF2BP1 KLF8 JCAD TES CNIH3 EREG BST1 CES3 UBASH3B KCNA2 LRRC10B ZIC5 SLITRK5 HOXC11 RIMS1 DAB1 NRSN1 KIAA1217 GABRB1 ROR1 VSNL1 SVEP1 RHD SLC8A3 DRAXIN CDH12 PLPPR4 LIN7A SLC7A14 LUZP2 HOXC5 CSPG5 STMN2 COL19A1 DTHD1 OPCML KCNN2 CACNA2D1

Column: vdad165_suppl_supplementary_table.xlsx-Galaxy69-_DESeq2_result_file_on-Gene_Name
Caption: genes that are elevated and downregulated in synergistic and antagonistic GSCs (Figure 3A and **Supplementary Table**)  Click here for additional data file
Genes (358): KLLN AFAP1L1 RNF135 CYB561D2 CADPS PLA2G2F TAF1L GAP43 AWAT1 HEY1 KCNMB1 HOXA4 UNC5B SP6 KCNN2 RIMS2 ELMOD1 ASCL1 ADAMTSL1 CPVL ADCY1 CERKL ASIC4 TES NKX3-1 AXL SQOR IL1RAPL1 IER3 MAN1A1 SCN9A IGF2BP1 CNKSR2 KDM5D LPL FRMD6 GIPR PDE2A PLPPR1 PAPPA EFHD1 THSD1 CASZ1 CTSZ CYTL1 CLMN SYNE1 ALDH1A1 RHD SLC6A9 PPP1R1C TMEM200B RHOD PCDH15 PTPN5 VSNL1 AKR1B10 GARIN1B GALR1 TMEFF2 CHRM1 EREG PAK5 STAT6 FGF12 MCF2L CAV2 TLR5 GDA KIAA1217 BHMT2 SORL1 CAMKK1 JCAD CSPG5 LONRF2 SYT5 CACNA2D2 HAPLN1 CSPG4 CCDC80 TMEM215 ERC2 NR5A2 DGKG MCAM FAM241A GRHL3 FREM1 SERPINB1 SYNE3 RGR LIPH GPR158 PCDH19 SLC7A14 GAD2 NMNAT2 MYO7A MYORG OPN5 ITK UTY TGM2 NKX2-5 ADAMTS15 NIBAN2 CNIH3 H1-1 LSP1 CACNA1G OTOR QPCT HEY2 APOD SNTB1 CES3 COL11A1 EZR ADGRL2 TRIQK ZIC2 LAMA1 SLC8A3 CLSTN2 G0S2 RBP1 GCNT1 BAMBI S1PR5 ZIC5 CORO2A SPINT1 RBPMS2 REEP1 CAV1 SCG2 HS3ST5 CABP7 STMN2 RASL12 COL23A1 HOXC5 CREG2 SYTL5 PHF24 DTX4 BEX5 NFASC PPFIA2 PCOLCE PLA2R1 DTHD1 KIRREL2 SLC30A10 CTF1 TMEM200A DNAH9 MFAP4 KCNB1 GOLGA7B CHD5 ALDH3A1 AP1S3 SLC6A6 PLEK IGSF22 PCSK1 HOXC4 CYP4X1 ADAMTS16 VSIR SLC16A14 NAP1L3 SACK1F FAM180A ACVR1C STAC GSX2 ADM2 C1orf115 FOXF1 LHCGR HS6ST3 SMPDL3A NECTIN3 CALB1 MDFI CCND2 CDH8 MT1F EDN1 DNM3 ANK1 LY75 ZC3H11B BHMT MAFB NALF2 TPD52L1 FMO2 SYT1 SATB1 DOK6 ENTREP2 MAGEA6 TBX1 AKAP6 GALNT5 HTR1D BEND7 KIF26B MAP2K6 ZNF578 BST1 MNS1 PCDHGA12 RASSF10 SPON1 TNNT1 SLC39A4 DRAXIN RADX TMPRSS11D LRRC17 HOXA7 FBLN5 RNF182 TIMP3 LIN7A BTBD17 RAPGEF5 NTRK2 C1QL4 BICDL1 CCBE1 GLB1L2 AFF3 ADAM28 SVEP1 SLC38A3 PLAT LYPD6B AMPH NELL2 FGF13 COL19A1 JPH2 RFX4 ERBB4 ALDOC VLDLR SLIT2 LPAR4 SEMA3A ALPK2 RSPO3 PCLO MYOT PTPRH FAM135B DAB1 FAM133A CACNA2D1 CDH12 PLXDC1 VSTM2L ANKRD45 CLEC18B COL16A1 MAGEA3 STK32A OR7D2 MYL9 HOXC9 STRA6 SLIT1 DGKE RAP1GAP2 GPAT3 KANK4 ROR1 DLX1 PRTG TNFAIP6 SLC38A5 KHDRBS3 CALCRL PLPPR4 MPPED2 PPP1R1B SLCO5A1 STOM AIF1L STMN4 ABCA13 SORCS1 MPP7 COL12A1 TMPRSS11A TSPAN11 TMC1 MMP13 MET NRG3 UBASH3B NRXN3 PDP1 GPRC5C TAFA5 ABCC3 POPDC3 FGF9 SDC4 HOXC10 RETREG1 LUZP2 RIMS1 PIK3CD PIWIL2 RGN ACAN CPM PLEKHG4 DMGDH HOXC13 FOXO6 NRSN1 RHBG UNC13B RBM24 KRT8 SLITRK5 ABCG2 OPCML CLEC2B TLR1 VWA5B1 TRPM8 DDX3Y SELENOM MAGEA12 GALNT13 RPE65 KLF8 WNT9A ASPHD1 COL21A1 LRRC10B CAVIN2 GABRB1 STC1 NEBL ITGA9 ZNF385D KCNA2 TBX15 HOXC11
